Paper: PMC9149003
Source: Rummagene, which extracts columns of genes from supplementary tables. Genes are given as human symbols even where the study used another organism, and not in the table's order.

Column: fphar-13-907981.nxml--Unnamed_0
Caption: higher selectivity over ACY-1215 on HDAC6, its studies on other diseases needs further research (**Table 3**)  Inhibition of HDAC6 inhibitors on HDACsHDAC1HDAC2HDAC3HDAC4HDAC5HDAC6HDAC7HDAC8HDAC9HDAC11Sirtuin 1Sirtuin 2
Genes (10): HDAC2 HDAC5 HDAC7 HDAC9 HDAC6 HDAC3 HDAC8 HDAC4 HDAC11 HDAC1
